Paper: PMC6233982
Source: Rummagene, which extracts columns of genes from supplementary tables. Genes are given as human symbols even where the study used another organism, and not in the table's order.

Column: v1.xml-Table_1-Unnamed_0
Genes (19): CCL5, GANC, ZNF324B, H2AC13, IGFBP6, OAS1, C3, H4C1, LYPLA2, SLC45A2, JOSD2, IL7R, TAOK1, FOSL1, ZNF500, PHLDA1, MLANA, RRM2, BCAN
